Paper: PMC9221043
Gene lists read by software from the paper's tables and supplementary files (Rummagene). Names were converted to human gene symbols, whatever the organism studied; row order is not kept.

Column: cancers-14-02866.nxml--Target
Caption: acid and HDAC8-specific inhibitor PCI-34051, can indirectly affect the function of SMC3 and RAD21 (**Table 2**)  Targets and their potential inhibitors of disrupting 3D genome organizationSMC3RAD21SMC1SA1 or SA2NIPBLWAPLYY1MAZTOP2BZNF143SNF2HTAF3BRG1EZH2EEDSUZ12RbAp46/48AEBP2PCLsJARIDSCBX proteinsPCGF proteinsHPH proteinsRING proteins
Genes (17): ZNF143, TOP2B, SMARCA4, NIPBL, SMC1A, AEBP2, YY1, SMARCA5, TAF3, EZH2, SUZ12, EED, CBX1, MAZ, SMC3, WAPL, RAD21
